Paper: PMC3220734
Gene lists read by software from the paper's tables and supplementary files (Rummagene). Names were converted to human gene symbols, whatever the organism studied; row order is not kept.

Column: v1.xml-TABLE_1-Antigen
Genes (10): CD86, CD80, CD209, TNFRSF11A, CD40, FAS, CALCR, CD83, ICOSLG, CD68

Column: v1.xml-TABLE_3-Unnamed_0
Genes (11): CALCR, TNFRSF11A, CD86, FAS, CD83, CD14, CD68, CD209, CD80, ICOSLG, CD40
